Paper: PMC10669731
Gene lists read by software from the paper's tables and supplementary files (Rummagene). Names were converted to human gene symbols, whatever the organism studied; row order is not kept.

Column: biomedicines-11-02908.nxml--Protein_Symbol
Caption: which resulted in a total of 26 upregulated and 2 downregulated proteins in common (**Table 4**)  Significantly regulated proteins in common with MitoCarta 3.0DECR1HMGCLACO2ALDH1L1ALDH18AALDH2COA3DLATFHGLUD1GLSGSTK1HADHLONP1MRPL41NADK2NDUFS1NDUFS7NNTPMPCAPTRH2PYCR1PDHA1PDHBSHMT2TUFMDBIKARS1
Genes (27): NDUFS1 HADH MRPL41 DECR1 COA3 FH KARS1 PDHB PYCR1 ALDH2 TUFM NDUFS7 PTRH2 GLS DLAT HMGCL LONP1 GSTK1 NADK2 PMPCA DBI NNT GLUD1 PDHA1 SHMT2 ACO2 ALDH1L1
